Gene lists read by software from the paper's tables and supplementary files (Rummagene). Names were converted to human gene symbols, whatever the organism studied; row order is not kept.

Genes (237): PRPF19 HRH4 SLC22A31 SAYSD1 TRIP4 RAD21 OAS1 ASGR2 CTSG GPRC5C FAM216A INPP5E ZNF354A PKN3 YTHDC2 ATXN3 WAPL SCN5A HOXB3 CD101 CORIN TNNT3 SLC25A46 USP47 ZNF502 TMEM9B RPIA TRMT10B KNOP1 SLC15A3 PLEKHF2 RHOG RPH3A ETFA NIPAL2 MFNG KIAA1191 SLC71A2 QSOX2 RAB44 ZNF699 ADCK2 LRRC37A GPN3 TLE5 STK32C CCDC146 WRNIP1 AXIN2 EXO5 PRDM4 SPDYE5 NDST1 TCP11L2 HBS1L CARD9 ULK4 RPS23 ZC3H7A SUPT5H CSNK1G1 TRIM9 SPRYD4 PLPPR2 PIK3C3 SLC35A5 CALHM6 SLC6A16 ADAP1 SLC48A1 CMBL UPF3A DCLRE1C ACCS SMIM20 RASL11A RNMT ABCC3 PDK1 TLR10 SPATA20 VWDE SPATA33 SLC39A10 SLC8A1 ASB16 SEC16A NEK11 CYP21A2 CTSC KANSL1 CUBN HEMK1 PLEKHG5 SMAD5 RASSF4 CCDC122 GALK2 HOXB2 NSUN4 TDRKH ANKRD27 RBMS2 IL10 GJA4 PHF13 HDAC10 CLINT1 GRM2 KIAA1143 PHLDB3 RITA1 CASS4 ADAM10 EIF4B SLC35A1 ZNF266 SH3RF3 MAP1S NPHP4 SH3BP1 SPATA2L KDELR2 FCHO1 MTG2 DPY19L3 TFPT DGUOK BTBD9 ST6GALNAC6 CAND2 SERPINA1 CBR3 NTAN1 CABLES2 ARL11 SNAPC4 ZNF883 PCCB TMED5 FASTKD4 CLN8 TBC1D2B MX1 ALDH1A1 LRRC37A2 NUDT13 PDCD5 ALDH8A1 DIPK1B MORN1 TEC C6orf163 POM121C COQ2 ZNRF1 CCNK CDPF1 UBE2D1 IL6R BATF3 CDC16 TKT SCAPER MAU2 EXT2 RPS5 HOXB4 GTF2F1 ISL2 STIM1 ZNF197 NOL9 AP3B1 STEAP3 CFAP70 CLTB FOXRED1 MUCL1 MRPL41 NDUFA9 SESTD1 PFKP FGL2 LIG3 CPA5 CLK4 CHMP1A KLHDC7B RBPMS2 ANXA1 PROZ CRYL1 CCDC163 PARP16 FCGRT ZZEF1 NPHP3 KRT23 LIMD1 GLI4 SLC9A9 RFFL NPIPB12 F2RL1 LIPC MIF4GD FAM149B1 TPGS2 UEVLD RIGI ENTR1 SAMD12 CDK10 FLVCR1 SCAMP1 GPATCH2L SETD3 DPYD RRM1 GLRX5 ETS2 DHX57 TRIM73 C1QA LAMA5 FEZ2 ANXA5 XRCC1 EYA3 FRAT2 NEK6 N4BP2 RCN3 EPOR SETD9 CES1
Column: aging-12-103744-s006..docx-0-Gene_name
Caption: Dataset #4 based on whole blood samples (Gene set #2, Simulated P ≤ 0.05; **Supplementary Table 5**)

Genes (24): CARD9 CLN8 RRM1 ZNF502 LIG3 CDK10 CDC16 MAP1S RPS23 HDAC10 NPHP4 RCN3 ZNF354A ZNF197 ZNF266 PDK1 FCHO1 SCAPER SLC71A2 RPS5 TDRKH FASTKD4 SPATA20 NUDT13
Column: aging-12-103744-s013..docx-0-Gene_name
Caption: eSNPs showing significant association with the expression of this gene and TB risk simultaneously (**Supplementary Table 20**)

Genes (298): TRABD ADCK2 DIPK1B SACK1D VILL GNAI1 GPRC5B MCOLN1 LRRK2 SLC4A8 ZNF837 HBS1L DCAF16 BRI3 BCL7B PI4KA ARHGEF33 PARD6B SH3BGRL2 HEATR3 ITGB1 CAND2 CDK10 GALNT3 MNX1 SLC39A12 EIF4B EPB41L3 CPNE4 TTC38 EEF1D GLRX5 RNF168 ANKRD62 RIPK3 HDAC10 RBM11 ABCC3 MAPK12 RRM1 KLK11 MED22 STIM1 POLR3G FKBP7 HOXB2 HRH4 USP24 STYX FEZ2 GRM2 ZNF197 UBE2F RCN3 GATA2 CFAP70 EBF3 DRG2 HAPLN1 DHX57 COA6 NUP50 GTF2F1 CFH RPS5 UQCC2 RFFL F10 NFXL1 MAPT GLIS1 ANKRD9 LYPD2 LRRK1 PDP1 FBXL17 TM4SF18 BDP1 SURF1 RP9 ARL10 TFAM RYR3 TMEM232 TRIM73 SBSPON SMAD5 KANSL1 PROZ WNT3 ZNF320 RCN2 ZNF329 ANKLE1 LRPAP1 CDRT15 TMEM132A ZNF354A SPRYD4 ZNF497 CD37 ESRRB ARHGEF39 KRT85 TATDN3 RITA1 KIF1B RAD21 PCDHGC3 CABLES2 PDCD5 FCHO2 AK5 GNB1L KNOP1 ICA1 CELSR1 SS18L1 C1GALT1 RBPMS2 POM121C SEC16A ZNF25 LIMD1 PIF1 ZNF266 GSTA2 CCL17 CRELD1 PRPF19 CTSZ NELFCD FAM181A NUDT13 FAR2 KIF25 CCDC107 ZNF518A PM20D2 PDK1 FSIP2 LTAP1 LRRC37A2 CCDC122 CCT6B ZNF233 ARL17A MORN1 ENDOD1 MTG2 TMEM150C USP37 DISP3 TPMT SUN1 EIF3L GK3 C16orf46 ZNF248 PTER FAM117A CLPP SETD9 SLC26A6 ZNF112 NADK TDRKH ETHE1 CEP152 TMEM94 MCUR1 PARP8 CCDC163 APOL4 AIF1L LEKR1 LRRC37A RPH3A PRPH2 FRAS1 CARD9 POLR1D ZNF519 MCC PHLDB3 ZNF33B ZNF502 PKDREJ GALM FCGRT FAM114A1 FNDC3B LYNX1 BRIP1 VWDE SNCG AMZ1 BTBD9 CDC16 KDM2B NIPAL2 TM4SF1 NMNAT3 SWAP70 SPATA2L NPHP4 PCBP3 KIAA1143 SUCO PLCD1 ZNF175 SPATA20 SLC25A10 MRPL9 FAM149B1 AGTRAP C4BPA SENP5 BRK1 OPTN TFPT ULK4 ARHGAP40 SMIM8 GSTA1 MRFAP1 UQCRH AP3B1 ARHGEF40 LIPC ATP6V1B1 SHC3 FAM216A YTHDC2 HAX1 RPS11 ACTR3C PMPCA OTUB1 LYRM2 CLN8 GJB3 TRMT10B SLC71A2 C18orf63 KRT23 RDH13 ZNF761 SRD5A1 STAB2 PLEKHM1 ATPSCKMT GLI4 CBR3 FCHO1 KIAA0040 SESTD1 TREM2 CUBN GABRB3 ZNF138 TMX1 TIGD5 LAMA5 SCAPER GPR63 ETFDH TCP11L1 LSM14B AGR3 ENGASE DR1 SRSF8 UBL3 RPS23 ACCS FASTKD4 HSD17B2 OAF TMEM18 FBXO41 MEST TRDMT1 COLEC10 SSC4D TRIP4 ADAD2 LIG3 MIF4GD AP1M2 FHOD3 MAP1S GJB5 LYPD3 NDUFA11 ECI1 NDUFAF8 MRPL41
Column: aging-12-103744-s007..docx-0-Gene_name
Caption: for Dataset #5 based on lung tissues (Gene set #3, Simulated P ≤ 0.05; **Supplementary Table 6**)

Genes (25): ZNF354A RCN3 ZNF197 CARD9 ZNF502 HDAC10 LIG3 RRM1 SLC71A2 CDC16 ZNF266 CDK10 NUDT13 NPHP4 DHX57 SCAPER MAP1S FASTKD4 PDK1 RPS5 CLN8 RPS23 FCHO1 SPATA20 TDRKH
Column: aging-12-103744-s011..xlsx-Supplemental_Table_18-Unnamed_1; aging-12-103744-s012..xlsx-Supplemental_Table_19-Unnamed_1
Caption: among 26 highlighted genes between MTB-infected cells and uninfected cells (Figure 6B, 6C and **Supplementary Tables 18**)

Paper: PMC7732298
